Paper: PMC6432869
Gene lists read by software from the paper's tables and supplementary files (Rummagene). Names were converted to human gene symbols, whatever the organism studied; row order is not kept.

Column: kfz015.nxml--Upstream_regulator
Caption: group at 10 ng/g/d. In silico prediction of transcription factor activity in the liver (**Table 5**)  In Silico Prediction of Transcription Factor Activity Based on the Expression Changes of Known Target Genes at 30 000 ng/g/d PFOA DosePPARHNF1AHNF4AESR1NFE2L2NR1L2
Genes (5): ESR1 HNF1A HNF4A NFE2L2 PPARA
